Paper: PMC13213619 (part 5 of 6)
Source: Rummagene, which extracts columns of genes from supplementary tables. Genes are given as human symbols even where the study used another organism, and not in the table's order.

Column: NIHMS2161455-supplement-MMC3.xlsx-7_Rat_allTIL_in_Tumor_to_NMU-MG-Unnamed_0
Genes (1765): CDKN2C, PRMT1, SNRPA1, MT-CO1, NASP, RNF146, DSTN, HSBP1, DENND5A, PNP, PKN1, MAP2K2, GOLPH3, ATP6V0D1, IRAK2, SIRT2, ANP32B, GNB2, MAGOH, TNFRSF4, MXD4, PHF5A, NAP1L5, TXN, SAMSN1, CYBC1, CD81, PGLS, TUBB, MVP, CENPM, PPP1R12A, ILK, CD3G, UMPS, CKS2, UQCR10, BCL2A1, ROMO1, GLS, SBDS, FDPS, IL33R, KLHL2, PRDM1, H3-5, UBE3C, RPS27, DBNL, PUM2, NXT1, ELOF1, LAMP2, MAP1LC3A, DDI2, UBE2R2, TRAF3, BAG1, KRTCAP2, MKI67, RUNX3, RGS1, DDX42, RSBN1L, CIB1, STK11, CSE1L, SDF2L1, SYAP1, TSG101, EIF2S1, CFAP20, SNRPE, MT-ND3, PFDN1, PDXK, KIF5B, MAX, EIF1AD, CCNG1, CORO1B, NDEL1, NDUFB8, CLTA, EVI2A, UBE2J1, ATP6V1F, ITM2C, CSNK1A1, DYNLT3, NEDD8, LDLRAD4, SMARCA5, PFN1, NPEPL1, COMMD4, RBM17, GABARAPL1, HMOX2, UBD, SAP30L, PNRC2, IPMK, UFC1, LEF1, JUN, ZNF292, VPS36, SNRNP48, RPL13, RAF1, TNRC6A, SLCO3A1, MRPS12, MYL12B, TSPAN13, PRDX5, MYL12A, KLF2, VDAC2, VDR, PYGL, PLEKHA2, TMED4, MIEN1, HAT1, SLC35B1, PSME1, RAB10, SERBP1, PTMS, RPP21, WAS, MORF4L1, BST2, NDUFV2, SSU72, BCAP29, IFITM1, NINJ1, LRPAP1, MRPS24, EIF3M, TRIM27, SRSF1, ATP5PO, SLC2A1, PHC2, CTSD, DCTN6, IFNGR1, CDC27, AKR1A1, PSMD5, PSMD8, ACTB, STAT5B, PPP3CA, E2F6, PHGDH, NDUFA7, ANXA6, TMT1A, RELL1, PRCP, MSN, MAF, BTRC, HNRNPL, RPL29, CHCHD1, CNPY2, VCF1, TACC3, RER1, RPLP0, SNRPD1, GM2A, MRPL20, WNK1, TEX261, STAT1, SELENOF, RASA2, ANXA2, TAPBP, GET3, MIER1, TMEM165, CD74, GOLGA4, MAF1, BRI3, HDHD2, TNFRSF18, VAPA, ATF1, BCAT1, ST3GAL4, RAE1, DUT, FKBP1A, POLR1H, ATP5MK, GIMAP7, BOLA2, PURB, ZEB1, B2M, CDV3, PYCARD, SRI, HSPA1B, ZC3H14, MPC2, VCL, NOL7, PRKCSH, PSMC6, PSMC1, TRAF2, ARL6IP5, CDKN1B, PRDX1, SPSB1, LMF2, RAC1, AKT1, SREBF2, MRPL52, PLAUR, FHL2, ABHD17B, PSMD4, DRAP1, MYO1G, GADD45A, NDUFA6, TPT1, NPTN, ENTREP3, SPINT2, NDUFB4, ECI1, FILIP1L, EIF3H, ORAI2, CCR5, VPS54, LYPLA2, IL2RA, NDUFB6, ACAP1, VMP1, ACIN1, PSIP1, SELENOK, TAF1D, UBE2H, NCOR1, CAPZB, SF3B5, USP36, SKP1, SUSD6, SOD1, RPL31, CSNK1D, C12orf57, COMMD1, DDX39B, S100A4, RBMS2, SH3GLB1, CREB3, PDCD10, SIK1, NUCB1, ZFAND6, PIK3R1, CNBP, MRPS6, GPR171, ARPC4, EIF1, ATP6V0A1, NCF4, LRRC8C, PSMB3, EMD, CD44, ZFP36L2, GALE, ETF1, CXCR3, CALM3, AHCY, GRAMD1A, ARL6IP1, TRAM1, P4HB, EIF4EBP1, SKIL, RARA, GNPDA1, ROCK1, PRKAR1A, YBX3, PPIL1, NDUFB7, GRINA, FBXO6, DNAJC19, NIBAN1, UBQLN1, SNRPA, CPOX, SRSF7, PPP1R14B, AP2M1, VDAC1, WAPL, HERC4, RAB1A, OPTN, CYRIB, GRPEL1, MMD, PSMB5, TRIR, RAB3IP, ATP1B3, RPS5, EIF3C, ANO6, CKLF, ATP5PF, IFNGR2, TANK, ADORA2A, PHAX, MOB1A, EIF4A1, GPSM3, WASF2, UQCRFS1, CD80, EGLN3, SNX2, AGPAT5, LAMTOR4, DYNC1LI1, CUTA, ARPP19, TPMT, STX6, GATA3, RAB11A, DNAJB11, GPBP1, CD37, TBL1XR1, PPM1B, CD200R1, OLA1, ITM2B, EMP3, UBXN1, SRSF2, TRABD, COPE, DYRK2, EGR1, ADRM1, CBX3, PABPN1, ISCA1, LBH, TUBA1A, POLR2E, GABBR1, PTPN7, DNAJB1, TOP1, CCT2, CANX, TMEM14C, RANGAP1, MT-ND1, NDUFC2, TMEM140, CPSF6, SQSTM1, SMC3, MPST, CBLB, NOP58, NDUFA5, PEBP1, TPM3, CASP1, CFAP36, CAP1, ANKRD11, PPP5C, PRXL2B, PTGES3, MICOS13, BRK1, HPCAL1, RPL10A, PSMD14, VASP, COPS6, PPDPF, ASGR2, SSBP4, SPN, NME2, RHEB, MAPKAPK2, DGKA, ATP5ME, BAX, NOP53, USP14, EIF1AX, TBPL1, ECH1, CDC42SE1, BRD8, CTBP1, IRAG2, UBL4A, STMN1, CHRNE, IFRD1, PAFAH1B1, CASP4, ARF4, KMT2E, VOPP1, RASA4, PON2, NDUFS8, CD8A, H3-3A, LSM8, NENF, ERP29, SSRP1, BSPRY, MED21, SACM1L, CAPN2, BANF1, CIAO2B, TPR, NFKBIB, COQ10B, EZH2, OXA1L, TMEM123, S100A6, RBM5, VIM, RASGRP2, STIP1, MRPL17, IFI27, SLC25A5, BCL7C, MACROH2A1, RBM4, LAPTM5, SDHD, LAMP1, SMAP2, RNF10, SNAPC1, GMFG, COX4I1, TBC1D15, PDE7A, PDCD4, ATP5PD, TXNDC12, OLFM1, FAM107B, SRSF11, CLTC, CHRAC1, HSD11B1, WDR26, PTMA, CYC1, URI1, DDA1, TBL1X, ATP5MC2, MLF2, ARHGAP9, SMIM3, PNISR, APH1B, GOT1, CYP51A1, PSMD1, CCNI, BAZ1A, SIVA1, VSIR, GNB1, FAS, DNASE1L1, ELOVL1, MT-CO3, YIPF3, SESN3, NEB, HSPE1, LAMTOR2, DERL1, MAN2A1, NOL10, GNA15, CPE, LCP1, HNRNPAB, LSM1, RALBP1, ETS1, CDC34, SSR4, PKIB, CCT5, CALR, RPL39, AHNAK, HSP90AA1, RPN2, CAMK2N1, LRRFIP1, KLRD1, CTSC, TMEM160, SLC25A4, ENSA, SCP2, GPBP1L1, RFLNB, SAP18, LMAN2, VCP, CDC42SE2, SEC11A, LSM12, PSMC2, CSNK1G2, GRAP, PRPF19, SRP9, TACC1, UQCRC1, CRCP, ADGRE5, SRPK1, MDH1, COPB1, CHN1, UCP2, RRM1, COPZ1, LCK, CASP3, RNPEPL1, FXYD5, NFAT5, BRD1, LYSMD2, PCMT1, CLDND1, MTCH1, GGNBP2, ACTR2, GPI, GNAI2, TCEAL8, UBE2D2, N4BP1, IKZF3, RPL27, COX5A, MAT2A, TM7SF3, FTL, NABP1, RTN3, SMAD7, HCLS1, TMEM134, NOP10, AKIRIN1, CLINT1, GORASP2, NDUFB3, PPP1CA, PPIA, AGPAT4, CERS2, SERTAD1, EIF1B, NDUFA13, MDFIC, NFKBIA, MOB3A, UQCRC2, YY1, OSTC, MBD2, PSMA7, HM13, ANP32E, HSPH1, SDHAF1, CAB39, MOB4, EEF2, KLF9, RTF1, SRRM2, DCTN3, GPX1, MDH2, PAM16, NANS, EBI3, TTC39C, CORO1C, NRBP1, AP1M1, TENT5A, JUNB, DUSP5, TPM4, FTH1, NDUFA8, BCL2L1, TMA7, UBE2Z, ELOB, TRAF1, GBP5, PDCD6IP, GSN, PLAC8, ISG15, CSRP1, CHP1, PSMC4, FKBP3, CFL1, LRRC8D, ZC3H15, PCNP, NDUFB5, LGALS1, ATP1A1, CYTH1, PSMD3, UBE2D3, NDUFV3, TENT5C, RAMP1, CEBPB, FCF1, UBE2L3, UAP1, TMEM179B, FBXO31, RALY, HMGN3, ZBTB38, NRP1, CAST, PHLDA1, CALM1, SUB1, LPCAT3, SMC4, SPAG9, DPP7, ODC1, HNRNPK, ATP6V1G1, ACTG1, SUSD3, MRPL33, ANAPC11, ID2, CCND2, NRDC, ATP5MG, NDUFA12, KDELR1, MRPL13, PSMA4, TAP1, DAAM1, FABP5, ZBTB7A, UBE2Q1, PPP4C, PFDN2, ALDH2, NUCLEOLIN, LAT, ARMCX3, PTPN18, SLC30A5, ATP5IF1, ZBED5, IQGAP1, LPXN, SDF4, GTF2A2, COTL1, CERS5, RGS2, CWC15, DCTN2, NMT1, CR1L, SDHB, PKN3, CSK, ATP5MC1, SGPP1, PPP1CB, PSMA6, AP2S1, HSPD1, MT-ND2, ERH, PDCD1, ZAP70, TMEM50A, SUPT4H1, MTDH, MRPL12, CYBRD1, TXNIP, LENG8, ABCC5, PPM1G, CHMP5, PSMA1, COX6A1, NECAP2, PLBD2, GPAT4, MT-ATP6, DDIT4, PLP2, BCL10, RNASET2, HSPA5, HNRNPU, IMPDH1, LRP10, CCT8, ATP5F1E, CD63, TRAF4, AAMP, RAD23B, GNPDA2, RANBP1, BSG, NDUFS7, SUGT1, EIF4G2, HOPX, TMED2, ANXA11, CTDNEP1, MIF4GD, RPS12, DNAJC12, ADPRH, ZC3H12D, TXNDC17, LSM14A, RALA, TRMT112, LCP2, TIPARP, RPL13A, PTPA, EIF3L, HADHB, UBL3, ACTR3, FOS, CRLF2, TCF25, CD28, ARL5A, MRFAP1, CTSW, PSMB4, TMEM109, JPT1, RAB9A, LAG3, SNX6, SNRPC, PPP2R5A, UBL5, SLC25A3, FRMD4B, IVNS1ABP, DAPP1, TMED9, STX11, ADPRM, GRK2, GLUL, NDUFA2, EIF2S3, GOLGA7, LGALS3, RNF19B, CCM2, COX7A2, SAPCD2, GLRX, ORAI1, CDK2AP2, MTFR2, PDHB, TPRG1L, SNRPG, MRPL18, SIN3B, CD47, IFNAR1, FERMT3, FAM162A, SAR1B, RPL23A, CST3, METTL9, NDUFA3, TXN2, ISCU, SRRM1, AURKAIP1, CDK2AP1, CDC42EP3, FOXO1, SNRPD2, CXCR4, LSM7, SCPEP1, ADIPOR1, PSMD7, SCAND1, HDAC1, CD3D, IMPDH2, RAB8A, CRIP1, DBI, CYP2S1, SNRPF, ZCRB1, ISYNA1, RTRAF, RORA, SEC61A1, RNF181, PPP1R2, CTSL, SZRD1, OGT, SEM1, LSM4, TALDO1, TOR1AIP2, ARPC2, PRELID1, ACP5, EEIG1, ID3, SMPDL3A, PSMD6, OS9, METAP2, NDUFAB1, DNAJB6, NEURL3, CMAS, NR1H2, HIF1A, BCAP31, ATXN10, RAB8B, PRNP, RAC2, GPR183, PIN1, TNFAIP8, RPS15, CCDC124, UQCRQ, IL2RG, AK2, DYNLRB1, NDUFB2, SLC3A2, TMEM128, LASP1, RPS2, CD3E, APRT, VAMP4, GALNT2, RAB11FIP1, INPP5D, FKBP2, GABARAP, ARIH1, PTPN2, AKR1B1, GBP4, SC5D, PPIB, EIF3D, PRDX4, TOX, COX7B, DAZAP1, TMEM9B, AKIRIN2, RPS6KA1, PPP1R11, HNRNPLL, WBP4, PNN, S1PR1, SYF2, ISY1, PDIA3, ZYX, CDK11B, CRMP1, YWHAB, HIGD1A, SEC63, TRAT1, ZFP36L1, STARD4, NDUFB11, CARHSP1, TAGAP, TTC1, ECM1, FAM177A1, ISG20, TPST2, EIF2S2, APOBEC2, METRNL, TCERG1, GLB1, CHORDC1, PLCL2, EEF1D, BEX3, COA3, LY6E, LDHB, DAD1, DDOST, MAP4K1, AIF1L, DPM1, HSP90B1, RAN, SNX11, TFRC, HMGN2, MORF4L2, PLIN2, TOMM22, ANXA5, UBXN4, HINT1, BID, NUDT2, AVPI1, TMEM248, SRP19, ASMTL, MRPL54, RHOF, NEDD9, BHLHE40, U2AF1, GRB2, SSR2, JAML, GLRX3, RAB7A, FNTA, SLA, RGCC, NUCKS1, SDF2, ITGB1, ALKBH7, RSRC2, HYPK, MVB12A, CLPTM1, ARPC1A, IFITM2, ZDHHC18, AHI1, ARPC5, FGL2, SIT1, GLTP, MGAT4A, NSF, CASP2, TMBIM4, OAZ1, PTP4A2, GET4, STOM, U2SURP, MRPL14, RUNX2, CNPPD1, TXNDC9, ACO2, TMEM256, LUC7L3, MAFG, SELENOT, UBA1, GSTM1, CCT3, CAPZA1, RESP18, RPN1, GPX4, SFR1, RASSF3, FAU, PSAP, JAK2, ELOA, BAK1, FCMR, PSMC3, TMOD3, BASP1, GHITM, CD83, SON, UQCRH, PITHD1, RBMS1, SMC6, ARPC5L, DEK, PSMC5, PLPP5, NTAN1, FKBP8, USE1, ROCK2, DONSON, EIF4E2, PPP6C, SDCBP, S100A10, POLR2K, IL7R, TUBA1C, RPL10, SCARB2, FYN, SEC11C, COX8A, TEX264, GMPS, RANBP2, POU2F2, TNFRSF1B, MT-CYB, CDC42, CCDC50, PPP3R1, GNG2, PGAM1, GOT2, UBE2N, FGFR1OP2, HSD17B10, TOX4, ANXA4, FAM32A, CLK1, DDX21, YWHAQ, LUC7L2, SNRNP25, EIF3J, SH3BGRL3, RABGGTB, ITSN2, CHMP2A, SELENOS, TOMM5, GFRA3, SUMO1, H2AZ2, RABGAP1L, ARHGDIA, WDR83OS, HNRNPF, TIPE2, OGFR, KHDRBS1, UBE2M, MID1IP1, PITPNA, POLR2F, SPPL2A, IFI30, CD53, TXNRD1, MTCH2, CSDE1, ZNF106, PSMA2, ITGB2, PPARG, OSTF1, NFKBIZ, GEM, HLTF, ATP6AP1, ELOC, SUMO4, PDHA1, CDC5L, WDR55, ZFP36, RGS10, PSMD11, GNG5, GMFB, ORMDL2, TUBB4B, LITAF, PSMB2, YBX1, MSMO1, GADD45G, MAP2K1, ACADL, HIKESHI, TMBIM6, YIPF4, ANXA1, WDR1, CUL1, UBC, TMED10, RABAC1, CFLAR, ARHGAP25, PHPT1, CACYBP, CDC37, R3HDM4, SPTY2D1, PABPC4, CHD2, SMARCE1, ARRDC1, BIN2, CNIH4, ATP2B4, NAPA, TDG, HDLBP, HCST, EIF6, BRD4, ENTPD2, NPDC1, DNAJC1, CORO1A, CSNK2B, MPC1, RASSF2, SH2D2A, PPFIBP1, TOR2A, GLIPR1, EVL, EMC10, OTUB1, FAM89B, HRAS, TUBA1B, SPATA6, MICOS10, VGLL4, MCM6, DHRSX, FIP1L1, ERO1A, BATF, ITPR2, TMEM176A, CISD2, ECE1, ATP11A, DNAJA1, ADSS2, CBFB, HMGCR, CMPK1, SLC12A7, TNIP1, RBM3, AK3, RBBP4, NUDT21, REEP5, CPNE7, DOCK9, TIMM13, SHISA5, ICOS, ENO1, NFKB2, PAPOLA, ARPC1B, NSA2, S1PR4, TMEM59, UBXN6, ATOX1, VAMP3, CDC123, TRAPPC1, RBM8A, TP53, TIMM23, EIF5A, MANF, CD48, NR4A2, SLC39A1, CYB5A, PFKL, CISD1, POLR3H, RIPK2, NPM1, GON7, ZNRF2, MIA2, ABHD17C, SLC23A2, TNFRSF9, PDCD6, STRAP, ATP5F1B, TBX21, SRP14, PGK1, ARL8A, TOMM7, BTBD1, EIF4B, PTBP1, PPP2R2A, MXD1, NUP50, FANCM, IL18R1, GSTP1, EGLN2, FAF1, BECN1, PSMD13, EZR, RRBP1, NAP1L1, RHOG, NDUFA11, PDIA6, TGFB1, RAB21, MBNL2, TAF10, GTF2F1, GSK3B, SYS1, EMC4, GIMAP4, SNRPB, CDK17, SBNO1, CD99, TGOLN2, SAT1, TFDP1, SARAF, UQCR11, PSMB7, HNRNPD, ACTN4, HSPA8, AKAP13, PSMF1, GDI2, ANAPC5, RAB5C, PSMD12, CSTB, SPRY1, RGS16, SNX20, CST7, EDF1, C1GALT1, DNAJA2, ASL, NDUFV1, ACAA2, STK4, TLN1, PSMA5, RIOK3, ATP5MC3, CD27, SMAP1, RNF115, RPL41, ERAP1, PSMB6, PSMA3, HNRNPA3, ST13, RSRP1, MT-ND5, AASDHPPT, SPCS3, UBE2S, UBE2J2, GSTM4, ACOT9, PPP2R1A, RPS27L, NDUFS5, ABCF1, CMIP, EVA1B, SELL, ITGB8, VDAC3, ARF5, GDA, SERF2, SAR1A, NAA20, RAP1A, TXNL1, PPIG, MRPL41, SATB1, FUCA1, TSPO, UGCG, THOC7, SPCS1, SLC48A1, ELL2, PSTPIP1, MEA1, ZC3H12A, KLF6, LSP1, AZI2, NDUFS4, DNAJC8, CHURC1, ARHGAP18, PIK3CA, SPTSSA, CTSA, FURIN, GLMP, RAP1GDS1, COX6C, RPL15, DNAAF2, COX5B, PI16, NFIL3, EIF3B, VPS28, CYBA, RBBP7, OCIAD1, CHD4, EIF4E3, BNIP3L, RPL36AL, RPL24, ANKRD12, GNAI3, KCMF1, BLOC1S1, RNF7, LAPTM4A, SRGN, RAB11B, TAX1BP1, NSD3, LIME1, PPP1R18, MAP1LC3B, HECTD1, UBE2K, STAT3, PRDX2, RPA1, FIS1, SSR1, NSMCE1, PIK3IP1, PPP1CC, CCL3, RHOB, ATP2B1, TOR1A, TMEM208, SNX5, SMAD2, GADD45GIP1, LPIN2, DCUN1D5, LAGE3, TOMM20, CCS, TIGIT, ATP5F1A, NPC2, KPNA1, IL2RB, PFDN5, PTPRCAP, PRDX3, EIF4A3, AGFG1, MAGT1, TCP11L2, RAB5IF, CREM, EIF3A, CAPZA2, YWHAH, NAA38, TIMM17A, SPIN1, YWHAE, MRPL27, RAB2A, NFKB1, HNRNPUL1, JTB, TBCA, MYL6, PFDN4, PIM3, PTPN1, CAMK4, HMGB2, TGIF1, FUBP1, PDAP1, NKTR, UBE2E3, BIRC3, HNRNPA1, TECR, CDKN1A, PICALM, GNG12, SERINC3, SARNP, CLIC1, SF3B2, COPS2, MT-ATP8, LGALS3BP, ATF3, MRPS25, SF3B1, ERP44, SMOX, SMCO4, RWDD1, SMIM11, G3BP1, ZFP91, GLOD4, SEC61B, PSMD2, GPCPD1, ATP6V0B, RBPJ, SLBP, RTN4, PAIP2, IL4R, HP1BP3, ACTR10, PLEKHA3, DEF6, COPS4, CNKSR3, TBC1D10C, ICA1, UBE2A, TAGLN2, P2RY10, ELAVL1, RHOA, ANAPC13, LGMN, NDUFB9, LDHA, GNG10, CNIH1, ARL5B, ARHGDIB, FUS, SGK1, RAMP3, RPA3, SPG21, SLAMF1, LRRC32, MATR3, HNRNPA2B1, CD82, COPS5, RNH1, GMNN, PUF60, PSME2, NME1, EFHD2, PSENEN, MAPRE1, CAPG, TMSB4X, ATP2A2, NUDT4, TES, DOK1, ATP6V1E1, EIF4E, NUTF2, SERP1, GABARAPL2, PAICS, EHD1, EMC7, POLR2J, TAF3, TKT, RESF1, BCAS2, DTYMK, ABHD17A, FOSB, GCH1, SRSF3, NOTCH1, CHIC2, EEF1B2, ATP5F1D, VBP1, CD200, SNRPD3, ELF1, GAPDH, EHD4, ANXA7, AHSA1, TMEM183A, MALT1, DIAPH1, ZFAND5, NDFIP2, UNC50, PIGX, SS18L2, EIF3F, CCL4, SEC62, CARD19, NDFIP1, IL21R, ACOT7, FYB1, SLC25A39, MYC, SSR3, NONO, CTSB, MRPS21, CD8B, HDGFL3, TESC, USP25, DNAJC3, ATP5MF, TATDN2, POLR3K, DDT, LMNA, LEPROTL1, SSB, ZC3HAV1, DOK2, ATP6AP2, LAMTOR5, DKC1, LMBRD1, SLC1A5, MAGOHB, CD9, GNA13, RAB14, HSPA4, CMTM6, CCT7, POLR2G, MTHFD2, GRN, WASL, EPRS1, SNRNP70, FDX1, MCTS1, NUDT5, COPS9, ATP6V0C, PSMB9, CDC50A, ARPC3, CALM2, RNPS1, ADAM19, TPD52L2, CAT, FOXP3, COX6B1, DCAF11, IZUMO1R, PPP4R2, ADARB1, ATP6V0E1, SWI5, RBX1, GUK1, NIPBL, CD2, ITGB7, BCL6, TCEA1, CYCS, PRPF40A, COXFA4, DUSP14, TNFRSF14, EED, EIF4H, KLF4, CTLA4, SELENOH, KDELR2, SNRPB2, MT-CO2, IFNAR2, PRR13, NDUFB10, POLR1D, MXI1, PIK3R5, PSMB1, OST4, TSC22D3, NAP1L4, ATF4, NACA, SMIM14, HSP90AB1, PARK7, GADD45B, ZBP1, GLCCI1, C1QBP, SMC2, EML4, SURF4, SAMHD1, STAT5A, CTSZ, COX7C, CMTM7, SPCS2, PAXX, SEC61G, MGST1, S100A11, CCT4, TIMM8B, NARS1, ICAM1, YWHAZ, PMEPA1, USP18, DAP, ALDOA, DDX3X, MED10, CLPTM1L, ENY2, STK39, RPS21, PPIAL4D, RASD1, SEC22B, COX17, ACSL4, SLC25A16, MAN1A1, SLC75A1, AGA, REL

Column: NIHMS2161455-supplement-MMC3.xlsx-8_Rat_allTIL_NMUMGtoUntreatMG-Unnamed_0
Genes (1798): EIF3M, SFR1, LAGE3, TMEM179B, PON2, SRP19, H3-5, TGOLN2, SEM1, ICOS, RPL10A, SERBP1, UBE2K, ORAI2, CD9, RAD23B, IL2RB, ARRDC1, RASGRP2, GTF2A2, PSMB5, GNPDA1, FABP5, ARHGDIB, WAS, VSIR, TSPAN13, GALE, DYNLL1, TES, NAA20, MOB3A, DNPEP, ZC3H12A, BAG1, COX6B1, KLF9, HSPE1, ANXA5, TUBB, CD83, ERP44, RAB21, BRD8, BAK1, MKKS, CYBRD1, OXA1L, AKR1B1, ETF1, EIF1, NAA38, LCK, IZUMO1R, CXCR4, GNL1, AIF1L, RPL3, GFUS, ARID5A, SEC11A, PPP6R1, RPL13, NSF, FDPS, ELAVL1, PAM16, ROMO1, HSP90B1, ZFP36L1, TRAT1, AP1M1, SEC63, SCAND1, CYB5A, DUSP5, RNASET2, ATP6V0A1, CCM2, CISD2, APOBEC2, UBD, CSNK1G2, PSMC6, UBE2E3, RRBP1, IFI27, C1QBP, CNPY2, MAPRE1, COPS5, COPS9, ABHD17B, LAMTOR4, IL4R, ATP6V0E1, YBX1, COX7A2, HNRNPA1, ATP5F1A, FIS1, ZNF292, PSMA7, SLC23A2, EEF1D, BTG1, PHLDA1, EVL, TXNIP, MYG1, RPSA, PIN4, IL2RA, AKT1, ETS1, NRP1, ENO1, ARPC1B, PSMD5, ITGB7, PHF5A, LAMTOR2, MRPL45, CYBC1, ITM2C, CWC25, RAB3IP, ANXA4, LY6E, IMPDH2, KLF3, VBP1, SPSB1, GLOD4, SUMO1, CRLF2, DNAJB11, TMEM50A, DBNL, NDUFV1, MED10, TFRC, PTPN7, ZC3H14, CFAP36, PURB, CSK, CFAP20, CENPM, GNA15, BST2, PSMA2, PKIB, AURKAIP1, PFDN1, MPC1, CALHM6, SRSF1, NR1H2, PHPT1, DAPP1, RWDD1, NDUFA12, CD8A, SREBF2, ATP5MG, PLAAT3, STOML2, SCP2, HERPUD1, TMEM248, ZFAND6, FYN, GNAI3, ZFP91, ARPC1A, COPS4, CDC50A, FKBP3, SCPEP1, MFNG, IRAK2, MGAT4A, SNRPA1, ANKRD11, FCMR, CD28, RPS19BP1, SNRNP48, ATP2B4, ARL8A, UFC1, METTL9, GRAMD1A, MYO1G, BATF, CTSC, NAP1L1, TLN1, LAPTM5, CPOX, NUCKS1, PDHB, RPLP0, SNRPB2, SRSF5, ADARB1, RAB1A, HNRNPK, LSM7, GRN, COX7C, USP3, TMEM9B, PPP1CC, MYZAP, FKBP5, COX6A1, CHIC2, CETN2, SLC3A2, SMAP2, OTULIN, VAPA, ZBTB38, SIVA1, SPTSSA, SAR1A, CD69, UQCRFS1, TTC39C, CCT4, TFDP1, TIMM13, ZBTB7A, MT-ATP8, GAPDH, MTX2, COPB1, RANGAP1, LGALS1, SARNP, GORASP2, H2AX, ISYNA1, FLT3LG, SNF8, COPE, GADD45A, CAT, B4GALNT1, ACADL, TOMM22, CD80, YBX3, BAZ1A, YWHAB, MRPL35, PITHD1, S100A6, BCAP29, UBE2R2, AHSA1, HPCAL1, B2M, UQCC2, PGK1, VDR, ATP6V1G1, CMAS, TDG, ZNRF2, RNH1, LPXN, STX11, RPN1, PPP1R18, FAM107B, PRPF19, PTP4A2, CKS2, NDUFB10, NOP53, SUGT1, DCTN6, OLA1, JPT1, SPATA6, RBPJ, MAGT1, NACA, TOMM5, MPDU1, ARPC5, ACAA2, NELFE, UBE2S, MGST1, HNRNPA3, SDF2, AKAP13, GSTP1, ICAM1, JAML, IFITM1, MRPL58, GABARAPL2, NME3, FTL, ARL5B, MRPS24, GMFG, SRI, CASP3, EIF4E, GOT1, UBE2A, ARPC2, ECH1, VPS28, LEF1, DNAJC12, CD99, PLEKHA2, TOR2A, DDX3X, NDUFA3, WASL, PRDX5, CAPZA2, DDX21, CMPK1, NABP2, SEMA4A, TMEM59, MID1IP1, COX7B, BNIP3L, SBNO1, MYB, CLK1, CBLB, SNRPD3, DDIT3, APH1B, FAM89B, TAGLN2, PDE4D, SUPT4H1, U2AF1, CXCR3, PGLS, RTF2, MAFG, ZMAT2, HMGN2, ANXA1, NSA2, ATP5MC1, GDA, STIP1, TMT1A, NDUFAB1, CAPG, UAP1, ATP1B3, TRAF3, CYRIB, S100A10, DERL1, TMED4, RNF10, MED21, URI1, RALY, NME1, HMGN3, PKN1, CORO1B, PRMT1, RESP18, AK3, GLIPR1, SNX2, ARF4, DAD1, TBCA, S100A11, NASP, DEK, FUBP1, FYB1, ODC1, PRKCSH, CDC42SE1, GPX1, MYC, PNISR, KRTCAP2, MTCH2, BTRC, ATP5MC3, RPA1, PTPN2, PDCD10, SLC35B1, SHMT2, COPS2, DYNLT1, SNRPA, MRPL41, LRRC32, DOK2, TCEA1, ENTREP3, ATXN10, PNN, EBI3, PAPOLA, HSPA4, PSMC1, EHD1, ABCC5, VDAC2, RAB11FIP1, TPST2, SELENOF, NDUFS5, SSR2, BASP1, LBH, GLRX3, NDUFB8, KLHL2, DCTN2, CD74, AK2, NEURL3, HIGD1A, TSG101, RTN4, ST13, NDUFS4, GNG10, FLII, COX5B, CHD2, EIF3L, SUSD6, CDK17, COX8A, GATD3, VDAC3, RTN3, RPS4X, ECI1, NEDD8, NDUFAF8, TTC1, CTSW, RPS27L, TIMM17A, PSIP1, NANS, MAPKAPK2, FKBP1A, ATP5F1E, PDIA6, ERO1A, KDELR1, LMF2, DLD, ANAPC13, ATP6V1F, ALDOA, TAF12, IPMK, TXNDC17, ATP5F1B, PPP1R11, ZFAND5, SSR1, PDCD1, HSPA1B, TAF1D, RCSD1, ZAP70, AHI1, CSRP1, PARK7, FAM32A, MT-CYB, PSMA3, WDR1, NUCLEOLIN, REXO2, CCS, CERS5, SMIM3, SQSTM1, MTCH1, THOC7, LMBRD1, DUT, MRPS23, ESCO1, NDUFB5, PFDN4, PAIP2, UQCRC2, OGFR, CDC123, G3BP1, GNB1, DDX42, SSU72, UQCR10, COQ10B, DUSP14, SNRPD1, ROCK1, RPA3, ELOF1, SRGN, RIPK2, MX2, RPL29, RNASEH2A, SDHA, RALBP1, AAMP, CD63, BAX, EIF2S1, CTSD, PSMB1, DPM1, BEX3, IQGAP1, RGS1, DSTN, IER5, GNAI2, UBXN6, ADPRH, NSD3, POLR2K, KARS1, CKLF, ATP2B1, TALDO1, PRNP, EGLN3, PTMA, POLR2E, METAP2, LIME1, CCT7, VPS35, GRB2, PLP2, FBXO6, SNRNP25, MT-ND5, RPS6KA1, SNAPC1, TRIB2, CYBA, ZC3HAV1, POLR2G, RBM4, EIF4B, TPM3, MPST, CCL3, CTBP1, RAB2A, RTRAF, NFKB1, RGCC, NDFIP2, ASMTL, MRPS16, ANAPC11, SUCLG1, CAPZB, MAPK3, RASA4, TUBA1A, VCL, ASGR2, RAN, ID2, ISG20, TMED10, ACAP1, SAMSN1, HM13, AASDHPPT, GPR171, PCNP, RPL18A, ACTN4, AVPI1, SRSF7, ATP5IF1, DNAJA1, SEC11C, RFTN1, SF3B1, COX6C, ZNF106, TCF25, MLF2, RAB7A, TMEM176A, SLA, CHN1, IL18R1, HACD2, SAP30L, PIM3, SATB1, PSMD13, CTSZ, TMEM165, SYF2, GNG12, GOT2, RAB4B, ANXA7, CLTA, ATP1A1, ATF1, PPIAL4D, SMC6, NPM1, MMD, HNRNPAB, CSNK1A1, CIAO2A, CDC42SE2, SLCO3A1, ITGB1, SC5D, PHB1, BCL7C, PYCARD, RAP1A, PTPN18, SPN, HMOX2, SNRPD2, LCP1, EVI2A, PHB2, GLUD1, SCML4, FBXW2, ATF4, CD200, TRIM27, GNG5, MDH1, CAPZA1, ITGB2, AHNAK, SARAF, TRAPPC3, NFAT5, ID3, CYP51A1, SUMO3, NABP1, UBXN1, SDHB, GSN, GPR183, PHGDH, MAP2K2, NTMT1, CDKN1A, SPCS2, PABPN1, FBXO31, RPL36AL, CTSB, SLC39A7, FERMT3, USP36, ACTB, CHD4, PHAX, BCL11B, OTUB1, RAB11A, DNAJA2, SDF4, RNPEPL1, DYRK2, EIF3B, NDUFB11, SWI5, TIGIT, EID1, ACP1, PRDM1, RAE1, MTFR2, S1PR4, CDC42, WDR55, TACC3, AP2S1, NUTF2, CDV3, NDUFA9, BCL10, SAT1, MIA2, LSP1, UBE2J1, RPIA, UBE2M, PSMD2, TIPE2, ABHD17C, ATP2A2, PSMB10, CAPN2, RNPS1, ICA1, CORO1C, MOB4, HIF1A, SERF2, CALR, PGAM1, EIF1AD, RBM17, NINJ1, TOMM7, FOXP3, GTF2B, BRD1, AKR1A1, MRPL57, PSMC2, CCDC12, PDHA1, UBE2Q1, PSMD6, BCAT1, PSME1, TXN, AIP, DIAPH1, CCT8, BRMS1, ATP6V0C, DRAP1, BIRC3, TENT5A, ITPR2, STK11, HDAC1, MVP, GALK1, PPFIBP1, MICOS13, DPY30, CALM1, ATP5PD, MORF4L2, DDX39B, NDUFA5, INPP5D, CALM3, PRXL2B, RNF19B, SRSF3, LAPTM4A, CASP4, PPIA, DNAAF2, PIK3R5, NFKB2, RPL22L1, BANF1, NENF, ADSS2, CRIP1, PTMS, TPD52L2, UBE2L3, GFRA3, EMC4, EIF3H, POLR3H, MICOS10, SELL, DERA, GABBR1, VAMP3, RPS15, VPS36, PIK3IP1, DBI, ARPP19, NECAP2, UMPS, RPS12, CHURC1, PHC2, CD37, PSMD4, PIK3CA, NDUFA13, GLRX5, CCT3, SELENOS, SMIM14, TEX261, PPARG, MAGOH, EMD, ARL6IP1, INPP1, EVA1B, CEBPB, PABPC4, PMPCB, AKNA, CAMK4, LMNA, GLRX, CD3E, DPM2, ELOC, PYGL, NFKBIA, SMPDL3A, CD3D, NAP1L4, TMA7, EIF4H, GALNT2, PSMB2, PPP5C, PSMC5, ATP6V0B, COPS6, DTYMK, CDK2AP1, SDF2L1, SCARB2, PSMD11, SDHAF1, MAP1LC3B, EIF3C, TM7SF3, OST4, UBXN4, PPM1B, RPL24, GIPC1, RPL15, SF3B5, LEPROTL1, POU2F2, BID, POLR3K, FAM162A, RPS2, TNFRSF14, RAC1, CYTH1, COMMD1, B3GAT3, SLC25A39, COTL1, SELENOK, RNF115, LPCAT3, UNC119, SACM1L, GNG2, PSMD7, NMT1, GBP4, TNFRSF18, LYPLA2, PTPN1, COA3, ERP29, STRAP, PPP3R1, NT5C, UCP2, BABAM1, TMBIM6, ENO3, PLEKHJ1, PI16, CDC5L, ACSL4, IFNGR1, PSTPIP1, PRDX3, TANK, ZYX, VDAC1, NDUFS8, GMPS, PAFAH1B1, TSPO, TBPL1, MT-ND2, CLINT1, RPL28, ERG28, SESN3, NDUFB7, STOM, GDI2, FUCA1, DNASE1L1, RNF5, IFITM2, MRPS25, LAMP2, EHD4, FILIP1L, RAMP3, ECE1, NOL7, RHEB, RPL27, ATP5MF, BIN2, JTB, SNRPG, HMGB2, TUBA1C, NDUFS7, HIKESHI, ADORA2A, CARD19, IFI30, YIPF4, ORMDL2, POLR1D, DAPK3, GLS, MT-CO3, VIM, PSMA1, ALYREF, CBX3, FIBP, MBD3, TPM4, IMPDH1, GRPEL1, CUTA, MIER1, MT-ND1, RUNX2, HSPH1, VPS54, PEBP1, SELENOH, BLOC1S1, SRP9, GSTM4, STAT5A, TNIP1, NXT1, CCT5, SON, FHL2, MCTS1, TEX264, SYS1, SNRNP70, SPCS1, RPS5, HADHB, PAXX, CRMP1, NPTN, ANKRD12, BSG, ABCF1, NDUFA7, CNIH1, CCDC124, NDUFA8, ANP32E, EIF6, SPRY1, WNK1, TPRG1L, RANBP2, NFIL3, CAB39, PIN1, KDELR2, KRCC1, CR1L, MRPL13, LMAN2, MTDH, HSD11B1, FAM177A1, LARS1, UQCR11, RPL10, MRPS6, ACTG1, RPL13A, ISCA1, PTPRCAP, UBL5, OGT, EML4, NEB, TMBIM4, RPL36, PIGX, ELOB, CPNE7, DDI2, CD82, SLC2A1, HRAS, SMC2, UBE2N, COXFA4, RGS2, BRI3, TXN2, NEDD9, SOCS1, MDFIC, SRP14, OLFM1, SMIM11, PTGES3, SEC61G, RBM3, PSMC4, PITPNA, RNF7, RAB28, TWF2, CWC15, SPCS3, PICALM, OS9, GPI, ATP6V1E1, NOP16, HDHD2, SMAD2, JUN, LSM1, APRT, DYNLRB1, ORAI1, TMEM160, WASF2, ATOX1, PSMB7, SMC3, MXI1, EPRS1, CSNK2B, SNX5, S100A4, NDUFS2, ARL5A, DHPS, MAF, STX6, NUDT4, SRA1, GADD45B, POLR2F, EED, LCP2, PDCL3, EIF3F, GUK1, NAPA, SMAP1, EIF5A, CLDND1, RPS8, CD27, EIF2S3, MPC2, IRF1, PSMB4, RAF1, CST3, NUDT2, LDHA, MVB12A, TVP23B, SLC48A1, H1-4, PSMA6, NTAN1, HDGF, CLTC, GM2A, HDLBP, AKIRIN2, NONO, ANXA11, GABARAP, SIN3B, SUMO4, NDUFC2, RHOB, CANX, UBA1, CIAO2B, SPINT2, RAB14, H3-3B, PSME2, PCMT1, UBC, TMEM134, CORO1A, ITPA, IL2RG, SOD2, LUC7L3, MED29, NDUFB2, ST3GAL4, RUNX3, COMTD1, RPS17, RAB27A, H2AZ2, PPIB, MACROH2A1, NDUFA2, SUB1, CDKN1B, LRRFIP1, POLD4, PPP1CB, PMEPA1, ATP11A, CASP2, PPP1R2, NFKBIZ, NPEPL1, CST7, SRRM2, OCIAD1, RAB35, DCTN3, RPS18, TNRC6A, ATP5PO, TACC1, HTATIP2, ACO2, SH2D2A, CYCS, MOB1A, GEM, BLOC1S2, TRAM1, SELENOT, PDAP1, TPT1, MX1, AHCY, NDUFB6, CSNK1D, CD44, CITED2, GET3, IFNAR1, PSMD12, AGPAT5, ATP5MK, NAP1L5, SS18L2, WBP4, CDKN2C, ACTR3, TOR1A, EZH2, ZC3H12D, CISD1, TCP1, TRIR, RPL23A, ETFB, HSBP1, NDFIP1, UNC50, FGL2, EIF4A1, UBE2Z, CD200R1, TMOD3, PPP2R5A, COMMD4, PRPF40A, ANXA2, PAICS, MYL12A, GTF2H5, COX4I1, CTDNEP1, CMTM7, TXNDC12, AGFG1, MXD4, NARS1, STK17B, ACTR10, TCEAL8, YY1, RPL19, CD2, ZMIZ1, PSMC3, RALA, DENND2D, SNX20, KLRD1, PTPA, CDC34, CHMP2A, TSC22D3, TMEM256, TXNL1, SIGIRR, HSD17B10, ADRM1, AGA, HINT1, RBMS2, EIF3D, TNFRSF4, UQCRQ, LPIN2, CHMP5, REL, TIPARP, CD48, DAZAP1, EGLN2, LASP1, SEC61B, CCNL1, CAMK2N1, PFN1, TMED9, MAP2K1, TGFB1, DOCK9, TNFRSF1B, SKIL, TAGAP, COX5A, RORA, DDRGK1, AARSD1, FKBP2, KLRK1, NDUFB4, SPG21, EMP3, CCNG1, RGS16, EIF2S2, SERTAD1, COX20, STMN1, VRK1, RAMP1, P4HB, ATF3, PNP, SNRPB, HNRNPF, EIF1B, GRINA, COA8, RAB5IF, MRPS15, EIF4E2, RPL18, BCAP31, GET4, LYSMD2, PPP3CA, PLEKHA3, RIOK3, NFKBIB, PDE7A, TOX, SSR3, SNX6, CAP1, EIF3K, ARGLU1, SMARCE1, TKT, IFT20, CNP, LDLRAD4, STK4, RASD1, MAT2A, ELL2, SAR1B, NDUFA6, FLNA, SHISA5, RSBN1L, SLC75A1, TRAF1, YWHAQ, ATP5MC2, PFDN5, DDIT4, ARPC5L, RAB10, ENSA, GLB1, ARHGAP9, ACTR2, NUDT21, MRPL18, GOLGA7, DDOST, RARA, DCUN1D5, MRPS14, ARF5, SLC25A4, HNRNPLL, IKZF3, HSPD1, REEP5, PRKAR1A, GBP5, DNAJC8, SERP1, SH3BGRL3, LAG3, GNB2, TIMM8B, HNRNPA2B1, H3-3A, OSTC, ELOVL1, AGPAT4, PPP1R15B, SNRPC, GMNN, SLC25A5, PPP1CA, TSLIG1, GTF2F1, YWHAZ, CLPTM1L, RTF1, RER1, RELL1, RBM8A, PDIA3, TAPBP, SNX11, MCM6, CYC1, ATP5PF, RABAC1, NKTR, HSPA8, ARHGAP18, NUDT5, ITGB8, HSP90AA1, HP1BP3, NDUFV3, BECN1, HOPX, SIK1, IRAG2, HNRNPU, MEA1, VASP, MT-ND4, SH3GLB1, SNRPF, DNAJC19, PSMD8, FAM241B, PRDX4, CTSA, TP53, LENG8, RAC2, TRAPPC1, BTBD1, PPIL1, RPL31, NOP10, DHRSX, PRELID1, VCP, DNAJC3, FNTA, NUBP1, RHOG, CHCHD1, DDX41, STAT3, KLHDC2, PLBD2, EDF1, SNAPIN, DPP7, SOD1, SURF4, RPL4, MRPL27, TOB1, NDUFS3, TMEM123, EIF3J, FDX1, U2SURP, YIPF3, NDUFB3, LDHB, ADPRM, GRAP, SFT2D1, GIMAP4, FKBP8, SMOX, PMM1, CRCP, TUBA1B, ATP6V0D1, NDUFB9, PNRC2, EFHD2, RPL41, PDCD4, DUSP1, MRPS12, SSBP4, TUBB4B, BZW2, HNRNPD, LAMTOR5, BCL2A1, POLR1H, PFKL, CCND2, DNAJB1, MAN2A1, PDCD6, SF3B2, HLTF, BSPRY, PLPP5, VMP1, PSMB3, PLAC8, NDUFC1, MIF4GD, SIT1, GON7, SSB, CTLA4, ACOT7, TOR1AIP2, CREM, GCH1, DHRS7, PPP1R14B, CD81, TECR, RSRP1, MXD1, PDXK, P2RY10, MKI67, FAU, ATP5F1D, LGMN, PUF60, LYAR, TNFAIP8, TMEM147, VPS29, RABGGTB, RAB5C, MDH2, TMEM14C, CREB3, CERS2, CDK2AP2, TIMM23, COX19, GATA3, LAMP1, RPN2, MRPL14, USE1, PPP4C, SSR4, NOL10, CHRNE, TAF10, MANF, OSTF1, PPP1R12A, EIF3G, CD53, NME2, MBNL2, CARHSP1, SYTL1, MDP1, MRPL12, PIGK, RAB8B, RIPK3, CDC37, RNPEP, EIF4A3, PSMB9, TMEM128, PPIG, SUSD3, PSMA5, CMTM6, SKP1, PRDX1, GADD45GIP1, NRBP1, MRPS21, ALKBH7, RBBP7, CFLAR, VGLL4, TESC, CIB1, FMNL1, RPL32, PSMA4, SAPCD2, SEC22B, FOS, GLMP, STUB1, COX17, NPC2, ATP6AP1, ABRACL, MORF4L1, RAB8A, UQCRH, USP14, TRABD, RAB9A, SAP18, CACYBP, DNASE2, EIF3A, DENND5A, SPPL2A, LAT, ARPC4, TIAL1, CAST, GSTM1, CCT2, PPDPF, SYAP1, JUNB, S1PR1, UBE2D3, TMSB4X, GLTP, ARHGAP25, SIRT2, PFDN2, DUSP2, ILK, ZFP36, MAP4K1, GHITM, TMEM208, BCAS2, EIF4E3, SLC12A7, SLAMF1, TENT5C, BHLHE40, TOMM20, ARPC3, PCNA, RRM1, ACOT9, CD47, FOSB, TPR, CFDP1, BRK1, MTHFD2, MAEA, PDCD6IP, ATP6AP2, EIF4EBP1, SLC25A16, DNAJC9, ADAM19, PGRMC1, RBX1, ISY1, IL21R, CHP1, TRAF4, DDX5, SRSF2, NCF4, IVNS1ABP, DNAJB6, SLC1A5, AURKB, ANXA6, TAF3, MKNK2, UQCRC1, OAZ1, ATP5ME, METRNL, IGBP1, MRPS17, ARHGDIA, CCL4, BCL2L1, FANCM, MAN1A1, DEF6, DOK1, MT-CO2, RASSF3, SRSF6, LAMTOR1, STK39, MYL12B, YWHAH, HCST, COX7A2L, PSMD14, CCR5, SMCO4, TXNRD1, PSMD1, EEF1G, VAMP4, NIBAN1, ENTPD2, MRPL17, ZC3H15, SEC62, FCF1, CSTB, PSMD3, COPZ1, MIEN1, UQCC3, GPX4, MSN, FTH1, RACK1, F8A1, GPBP1, DONSON, TMED2, EMC10, MYO1F, ARL6IP5, N4BP1, MT-CO1, PRDX2, MRPS33, AP1S1, PSAP, SPAG9, TMEM259, RINL, WDR83OS, UBL4A, HCLS1, ZCRB1, LRP10, SDCBP, ARMCX3, MT-ATP6, ENY2, TBC1D10C, FAS, POLR2J, PIK3R1, ITM2B, CLIC1, LRPAP1, NUCB1, AKIRIN1, EEF1A1, ACP5, TAX1BP1, FMC1, ABHD17A, UBE2J2, BOLA2, ERH, IFRD1, PSMB6, SPIN1, AP2M1, LGALS3, TPGS1, GNPDA2, MAGOHB, DDT, MRPL52, NOTCH1, GPSM3, PET100, TAP1, CPE, MRPL20, FKBP4, ISCU, TNFRSF9, GPCPD1, HYPK, FGFR1OP2, ANAPC5, MRPL54, TGIF1, MT-ND3, SDHD, NDUFV2, GLCCI1, MYL6, IFNAR2, MBD2, EMC7, CD8B, IL33R, CFL1, ANP32B, ASL, NDUFA11, YWHAE, HSP90AB1, PPM1G, SMAD7, LSM4, SNRPE, CD3G, PRC1, RHOF, TMEM109, IL7R, SLC25A3, VCF1, PSENEN, DAAM1, R3HDM4, RANBP1, TRMT112, FXYD5, HDGFL3, LSM8, ZDHHC18
